Paper: PMC11749484 (part 1 of 4)
Source: Rummagene, which extracts columns of genes from supplementary tables. Genes are given as human symbols even where the study used another organism, and not in the table's order.

Column: lnae036_suppl_supplementary_tables_s2.xlsx-Up-regulated-Table_S2_Genes_with_altered_expressions_identified_in_each_cohort_RIF_versus_CTRL
Genes (1464): SAMHD1, BCL7C, CCZ1B, ZNF701, C7orf57, KDM3A, SUOX, BNIP3L, CACNB3, SDHAF4, EXD3, ZNF625, THEM4, ZNF304, PRAME, SELENOH, NUCKS1, RNF2, AMOTL1, CCL19, DPH6, ZNF320, FTCDNL1, ZNF408, CHAF1A, SGO1, NUDT18, EPB41L2, WDHD1, TRIM68, RETSAT, AKIRIN1, SLC38A12, RBMX2, IL10RB, PCSK6, IMPACT, PLEKHG4B, WDR31, CCL23, KCNN3, PHGDH, L3MBTL3, AP3M1, NSUN4, ESPN, FAM53C, SLC7A4, ZNF611, ECHDC3, SMIM20, DCXR, NUDT12, THAP6, PAAF1, EPHA7, LPCAT3, FBXW12, C16orf95, OTUD6B, PRR7, LRMDA, SALL1, ITFG1, ARHGAP18, MYOD1, OSBPL7, CARMIL1, TENT5C, NOD2, COL6A6, CHID1, APIP, GDAP2, SLC17A9, PPP1R13B, AADAT, MUC6, CNGA1, GJD3, TET3, SYT17, MSX1, SLC24A4, LRRC45, HEXIM2, ARL4D, TRIM65, SACK1G, ZMYND8, SUCLA2, H3C8, SS18L1, ANHX, SLC35D4, SHISA8, FBXL15, ZNF528, PGGT1B, ALAD, SOX8, POLK, THUMPD1, LOC728392, GLIS3, ABHD12, CCDC85C, TRAPPC14, PHKA1, ATXN1L, BCAM, CCND1, NT5DC1, RPTOR, CCDC24, FAM178B, PAK3, MYORG, ZDHHC11, ARHGEF19, CLTCL1, MALT1, ELFN1, TONSL, ZNF440, FBXO28, DCAF11, UGT8, TIMP4, PKP3, BHMT, NRG2, UVSSA, CTNNBL1, MCC, SULT2B1, PCDH1, FARSB, ZNF581, EGR2, SAMD15, RNF8, WDR25, EGR4, QSOX2, KCNK13, SECISBP2L, PDGFC, THEM6, MNAT1, PAQR7, SPA17, H2BC15, SURF6, GMPR, OR7A5, ELP3, POLG2, CKAP2, CRACR2B, RSPH6A, CAMSAP3, PSG11, FNIP1, INO80D, NOXA1, ZNF682, FOXP3, MERTK, HAPLN3, C17orf75, FOXH1, FCGBP, TM4SF1, TRIM22, ZBTB8A, GTF3C4, MMP28, ALG8, PLIN5, SOX7, CLNK, LRP4, ANO10, PUS7L, FAM185A, DHCR7, ADCK1, APLNR, ECE2, ZNF439, SPC24, RGS12, FBXO44, PATJ, TTC5, CEP85, BCL2L12, ZNF565, ETFBKMT, NXPH4, TAF8, DHX29, MORN4, TTC6, PTPRJ, CLCN3, FZR1, UPF1, ZNF226, DNAJC9, AZIN2, HERC5, MTLN, ZNF571, PER3, ZNF697, STEAP4, SLC12A6, CREB3L1, PRSS22, NEO1, RAC3, ZNRF4, ZNF569, CYP1A2, PRELID2, PPP1R1B, CMTR2, ZNF91, SWI5, FNDC1, SMC4, LNX2, SETD6, TFB2M, ACAD10, PPFIBP1, C9orf72, ANKRA2, DENND2C, TMEM101, DDX11, KPNA2, WHRN, LCN12, DPF1, LRRC27, STARD10, GNAQ, NTRK3, FAM174A, TMEM170B, PIGO, MVD, TTBK1, IFT122, LPCAT4, C4orf33, CPB2, PNPO, H2BC9, PDXDC1, ZNF446, PLCB1, GYG2, LDAF1, RYR3, FOXO6, DLAT, PNMA6A, ACTR3B, SPEF2, CAMP, PINX1, STARD8, POPDC3, TM2D1, NEDD9, PRRC1, USP9X, AHCYL2, IL9R, PTK2, ENO3, GCNT2, PTGS2, CTH, EEIG2, IPMK, SOX5, HMGA1, SLC29A2, OCA2, ITGA1, ZNF442, HPRT1, TTC32, NHERF2, ZDHHC20, CHCHD7, FZD7, SDR39U1, METTL15, IQGAP3, INSIG1, DMKN, ACCS, COL18A1, GPSM2, NSD1, FAM174B, RHOBTB2, PGAM5, HTR6, LRRC10B, TSPAN10, ASPA, MSMO1, GREM2, COA1, ENAH, ITGA4, TACC1, RABGAP1L, ST3GAL2, PIP5K1B, CILK1, SLITRK5, MUC1, ZNF678, DLG1, KIFC1, NDE1, C18orf21, BORCS6, USP28, SLC45A1, ATG7, ZNF74, LIN7B, DENND2A, NANOS3, GPATCH2, ITPKB, EAF2, VSIG10, SOX17, NDUFA7, GOLGA4, RARS1, RIT1, KIAA0753, NCAPD3, C1orf198, MED25, MTHFD2L, SIAE, OFD1, PIGP, NXNL1, NSDHL, LLGL2, VLDLR, FAM221A, AARS2, CELSR1, STAC, STRBP, C6orf118, FANCE, LGALSL, TRIO, ARHGAP33, DDX24, TERF2, COBL, TMEM141, MATK, CBLN4, PEX1, GLI1, C8orf33, ADAM22, RFESD, STX18, IGSF22, EML5, CHRNB1, C1orf74, GKAP1, DYM, SLC25A29, SLC4A7, CIART, ERCC6, REEP6, NCKAP5L, NR4A2, HSPA2, ZNF609, VPS37A, MAGED1, ZNF414, PTGR2, UBAP1L, PGAP2, SMIM22, DMAC2L, RCN1, COL1A2, PDGFRL, SH3RF1, KDELR2, CFAP251, EPHB3, KLHL35, SLC17A8, CREG1, TRAK1, STK39, SPATS2, PRELID3B, CCDC171, RNF43, PEA15, ABO, FAM76A, NPRL3, B4GALT4, TADA2A, DTNB, KL, MIA2, SORBS2, ARSG, HDGFL1, MSH2, ZNF652, ARL5B, LOXL4, RAB20, VANGL1, SEMA5B, EVPL, REV1, OPTC, CCDC15, SGO2, FAM168A, MMAB, GLB1L, AVL9, WDSUB1, CCNO, SLAIN1, IQCH, HR, EME1, CEBPZOS, SPIN4, RAB42, PITPNM3, FOXO4, SAPCD2, RECQL4, LRRC36, EYA1, RPH3AL, PHB2, SLC39A11, SORT1, GSKIP, TSC22D3, XDH, PAX2, DPM2, ATP8B1, HMGCR, YAF2, ZNF43, MNMIP1, OGFOD1, CARMIL3, EMC9, GPR132, ENTREP1, DHPS, METTL21A, ZNF692, TRPT1, TRPC5OS, EDN3, NCR2, RFLNB, PSMD7, NOA1, SLC16A6, ZFHX2, ADIG, PDZD8, CFH, LIN7C, HEXIM1, WDR77, WBP2NL, QNG1, HK2, ESS2, ACP1, RGS6, BMP7, LYPLA1, FGFR4, AP5B1, ZNF605, NADK2, CRACD, BAG5, ZNF268, PTPN4, SLC39A4, TUT1, LANCL1, TMEM54, MPPED2, SDHAF3, SOX13, OVOL1, RFTN2, SLC35B3, ZNF76, NRSN1, DOCK5, ZNF654, INPP5J, TRIM5, COL5A3, NSMCE2, AFF3, CNTFR, OR12D2, TMC6, EOLA1, HSD11B2, GNMT, MBP, EDA, RABGAP1, PDP2, PEX13, KBTBD7, CCDC88B, NAV2, FAM110B, TROAP, CDK16, RNF125, FANCC, TMEM132D, TRDMT1, ZNF582, MATR3, PON2, PEX14, PDCL, ZNF626, DNA2, LRP5, EIF2B4, ANK3, ZNF146, COASY, CCDC146, ZNF273, RMI1, FMO5, UPRT, ROR1, PLA2G4F, DIAPH3, BEX5, PCDH7, FDFT1, ADM2, PPL, TMEM254, CNTN3, WIPI1, HOXB4, PDE8B, TRIM23, SLCO2B1, ACOX1, HDAC10, METTL23, B3GNT9, LMBR1, CCNH, CASR, SET, HPCAL4, FBXO36, KIAA1328, CBLL1, IRF2BP1, PEX11G, CSRP2, SYNJ2, PLEKHH3, C19orf53, ACAP1, SPOUT1, SH3YL1, ALPL, KAZALD1, SCD, UGT2B28, CDH16, CES3, CNOT11, CLUL1, PRR5L, MRI1, SPICE1, KIF2C, ADARB2, ZNF24, ZUP1, PABPC4L, ALDH6A1, MAML3, NCAPD2, ZNF501, LDOC1, ZNF681, XXYLT1, MXD3, HSPA1L, HADH, NSL1, MIS18BP1, E2F7, DFFB, SEMA3F, CCDC13, CERS6, ZNF101, SYT2, ZNF572, DOCK9, PIGQ, DGUOK, PLPPR5, AURKB, EMC4, SMYD1, PABPC1L, NBEAL2, FBXL8, IDH1, SHPK, DACT2, TMEM91, HMGB3, RTTN, ZNF527, C17orf67, BCL6B, COPB2, KDM6B, SDCCAG8, ECM1, SMAD7, TANK, GRPR, RCOR1, PRELP, FOXK2, ICA1L, SOX15, SLC16A5, TMEM222, SNPH, SLC33A2, CLIC3, PRMT2IP, WDR12, TJP3, ACSS1, CXADR, INTS9, COX16, TRAF3IP2, GJB6, SNX9, TAP1, PPCDC, HERPUD1, GFER, HID1, PRR13, GSN, TPD52, FCSK, CCDC91, SGSM3, PELO, HADHB, ZDHHC9, BTG3, MYRIP, PPA1, CDC20, ABHD18, AMPH, GCA, ENOSF1, SPRR2B, TCP11L1, POU5F1B, EZH2, SPRYD7, MDM2, GORASP1, LYRM9, CENPQ, DUSP4, NIPSNAP3B, ZNF750, ELL3, EMID1, ZNF124, TMEM268, DLX5, EEPD1, FNDC5, CCDC51, AKAP7, ZNF280B, ZNF675, GALNT10, SENP7, SLC26A4, SLC25A33, DDIT4, MAP3K9, BAIAP2, SCYL1, GOLPH3, AP1S1, SPHK2, NSF, GAREM2, PAPOLA, TPMT, NTHL1, GRIN2C, TACC3, PPHLN1, TBX1, ERN2, ST14, SACK1D, FGF6, ZNF596, HSD17B7, MROH1, GET1, TDG, FXYD1, CTU2, CTNNA2, CERT1, SLC25A40, COA8, MCF2L, ZRANB3, PYM1, DNM2, ZCCHC4, TLCD4, MGME1, HNF1A, ATPAF2, SACK1F, TNKS2, UBE2E3, GNPTAB, HMGN5, NEU4, FBXO4, KCNIP1, PSMD6, TPD52L1, C12orf60, STMN1, LOC100129098, ALG14, CCDC40, DHFR2, ADH4, LPAR3, NINJ2, GRTP1, POC1B, SELENOI, BEX2, TRAPPC6B, EMD, SACK1E, ZBTB7B, RIPK3, TRMT2B, PIKFYVE, PIK3C2G, DOP1B, CMYA5, CPEB2, STBD1, MAP2K4, NUP210, GLYATL2, COMMD10, GNG11, PGAP6, ADAMTS16, FBXO21, TRPM2, FZD5, NPAS3, C2orf81, ZNF138, TUBB3, MKI67, CALB2, MYCL, L2HGDH, MMACHC, ZNF566, ERG, QRSL1, TIMM29, ALG13, C5orf34, SNAPC5, GYS1, PLEKHF2, GAS2, LGR4, OPN3, ZNF589, PRKX, NME7, CMTM8, FOLR1, OGN, MTSS1, CHORDC1, SERPINA4, ANGPT1, CEACAM19, ZNF275, CTSF, METAP1, TIPE1, GMDS, BRF1, ADIPOR2, DHRS7, PLA1A, KCNJ2, HACD3, ZNF691, UQCC1, MAGOHB, CAND2, NFXL1, FAM124B, INIP, L3MBTL4, ACSL3, RASSF4, PLK3, LIFR, PTPRF, TFRC, DECR2, GJA4, MAP9, XPO6, ARHGAP11A, RASAL1, GALNT6, CNGB1, PLK2, KHDRBS3, SERPINA5, SIX5, TMEM128, PCLO, CFAP298, MCTS1, ZNF668, ELAPOR2, ENDOG, NPAS1, LNX1, ZNF85, MZT1, PHLDA3, GSTM1, MEIOC, MTHFSD, ZNF254, STXBP2, PIGW, NOL6, TRH, CDRT15, CEACAM21, EYA2, LRRC61, MORC4, RTN4IP1, TBKBP1, ESPL1, NMRAL1, RWDD3, SLC52A3, PRB1, KCNG1, DGKE, PCYT2, RNF214, KLK7, DDB2, TLR2, SLC46A1, ZNF419, ADAT3, EPHB1, PTPN1, PLD5, TAP2, FOXO3, SLF2, AGPAT4, C2orf76, ATP7B, SLC1A3, KBTBD3, PADI1, RBBP5, EPN3, RASSF7, PTPN3, CACNB1, TTC8, ZKSCAN1, GEMIN8, ZNF710, NFATC2, AFG2B, TSNAXIP1, ZNF436, PIP4P2, CCDC121, BIRC7, TMEM80, DPY19L3, BBS4, MATN4, CCDC34, NOG, CINP, TNFSF13, USP5, VPS8, PTGIR, NFKBIE, TOMM34, HSPA13, AP1S2, ZNF557, NDOR1, NCKIPSD, ZNF630, TFAP2C, UPF3A, NME4, WFDC6, GGTA1, PROM2, CTF1, ZFYVE27, NAGLU, AAGAB, PEX26, JTB, NRIP1, RAD51AP1, INPPL1, SDR42E1, ADCY5, LACC1, KYAT3, POU2AF3, ABCD1, CAVIN2, ITGB3BP, ATP10A, PLXNA4, FRMD4A, TMTC3, CBARP, ARTN, HYKK, MTPN, SLC50A1, ECHS1, SYNE4, FAM43A, AEN, IFFO2, KCNN2, PLXNA2, ASPSCR1, GSTZ1, GOLGA6L2, FBXO6, CDX1, ANXA7, XK, SCAMP4, TMED6, EPHX2, RALGPS2, CDIN1, ZNF212, RGS7, BEX4, TLR6, CNKSR1, POLR1A, ABCA2, SLITRK6, AXIN2, COL9A2, QDPR, SLC25A18, ST6GALNAC1, NARS2, THAP4, ASPDH, MFSD11, RNF121, RPAP3, SLX4, ABTB2, CDC42SE2, POLR2H, CABYR, ADH5, EPB41L4B, RCN2, SAV1, ABHD13, NMI, EBP, WARS1, ZNF266, ATP1A1, ABRACL, NFIB, ERVMER34-1, UBL4A, CEP112, WIPF3, SLC39A2, PLEKHG2, SH3RF2, KLHL26, CDK20, CEP350, ANKRD46, TIGD4, NTPCR, ARL4A, TRIM36, PICK1, RAB15, SPECC1, LIMCH1, KLHL28, FMO1, CYP11B2, TESK2, VPREB3, NPHP3, GADD45G, CERS4, SMIM30, LMLN, SEZ6L2, HEY2, CA4, CDK8, HOOK1, SLC22A17, EPB41L5, RIBC2, UNC5B, PLPP2, TYSND1, TMEM184B, SLC39A7, CLMN, B3GNT4, NRGN, AMPD2, DENND1B, CMAS, STOX1, TSPAN11, PTPRG, DMD, RHD, ADAM21, LONRF3, ATP2B2, PNMT, ADRB1, KCNB1, ABHD8, ZCCHC18, CSRNP1, GARIN5A, QPRT, ESX1, TBC1D16, OAZ3, SDK2, REPS2, TMEM198, LMNTD2, BRD2, RNGTT, S1PR1, ANAPC15, CPLANE2, ENTPD2, ELOVL5, VPS37B, FBXL13, JSRP1, KCNAB1, FBXL19, RALGPS1, TEC, GOLGA6A, GREB1L, ERG28, C4orf46, NOP10, POMZP3, SMIM24, LRRC8B, PIWIL4, SREBF2, FAM91A1, SPINT3, NAA60, ADAT1, E2F1, GCDH, THAP2, SCN5A, OPRK1, ZNF721, ARHGAP35, ZYG11A, CCDC57, PPIL2, SLC20A2, CBX2, MECR, PIP4K2A, IMPA1, ZNF396, SLC60A2, ZNF316, TRMT10A, PGRMC1, KRABD2, PSAT1, ELMO3, CCDC126, TEX22, ATF7IP2, CDC25A, ERCC2, LRRC25, ACO1, ZNF653, NUP153, GSR, FRK, HMGCS1, SYCE1L, ZNF474, TOM1L2, ITGB8, PPP4R2, GSAP, DEAF1, SLC25A1, CHTF18, TCEANC, ATP6V0D1, MED14, MSX2, MRRF, PIGB, ZNF597, KPTN, VGLL1, GID8, CAPS2, THNSL1, C21orf58, RASGRP3, DES, CHD6, ZACN, DEGS2, ZNF562, ZDHHC2, STK32C, DCAF12L1, ATP6V1G2, CFAP119, KYAT1, SLC5A10, SQLE, ITGA9, ZNF836, FBXW9, KLHL22, ANKS1A, DOT1L, ITPRIP, ECI2, GARIN4, KIF18A, PPARGC1B, FASN, C11orf16, ERGIC2, ADAMTS8, ASB6, TRIM24, ST3GAL6, BTNL9, DLG3, ATP8B3, INSYN1, PREP, TRIB1, MOSPD2, BEX1, WNK4, BDH1, ZNF174, SEMA3C, CENPM, RHOU, PFKFB4, NFIA, SUGP2, UFL1, HSD17B2, H2AC8, ARV1, LRP3, TATDN3, DBP, ISOC1, ANXA11, PABIR2, NLK, GATAD2B, SRGAP3, EGR3, PRIM2, RNF183, SGCD, SWSAP1, CNDP2, HACE1, CCT6B, CKAP4, COL9A3, FOXRED1, TDRD9, SLC25A10, GNB1L, FKBPL, TMEM61, ZNF319, TK1, ZNF132, TESC, EOLA2, TAF15, UQCC6, LSM14B, TMLHE, SEC14L1, NLRP5, GPR37, GPR180, PCTP, WFS1, IDI1, TMPRSS3, MPHOSPH10, ZNF628, PRR15, CCDC186, FSD1L, ZNF704, DNASE1, ACOX3, BTNL3, ARFIP1, MCCC1, SUDS3, FDXR, MBNL3, TPRKB, CARF, CSTF1, PSMG3, RAD54B, HAUS2, AQP5, APEX2, CNFN, ICAM3, SIPA1L3, PLOD1, CPEB3, SYNGAP1, CDCA2, CHAD, PRXL2A, FCGR2B, CIAO3, ZNF223, INA, FBXO16, TNFRSF19, ADCY7, TTC13, TMEM100, KIF9, MACO1, DLG5, NPDC1, EHF, TM4SF4, FAM167A, ANKEF1, KCNMB4, CDT1, ECT2, CXCL3, TTYH2, METTL13, BRWD3, SLC37A1, STAP2, SUFU, TNFSF11, APEH, COX18, RGL2, SKA3, ZNRF2, PCNP, SNAPC3, CHD7, PGBD2, FAM110A, WWC1, SAXO5, CLN8, CYB5A, RNF115, ZNHIT2, ZNF385A, SSX2IP, TNFRSF9, GREB1, MARVELD3, PRKCQ, PRRG2, C21orf91, NRG1, CLHC1, COL7A1, NXPH3, ASAH2B, CCDC88C, DND1, UBR3, REC8, CLIP2, RMDN1, CCSER2, NEBL, SNX5, SDC2, DNAJC15, BNIP2, ZNF425, TCN2, CTSE, MYRFL, ZNF445, DNAAF3, PELI1, LPCAT2, POPDC1, IFIH1, STXBP6, SCRN3, FANCD2, GUSB, ZNF79, RIC8B, D2HGDH, NEU3, CETN3, GPR156, PRORP, PFKFB2, FSTL3, MFSD6, KCNIP4, GALT, TMEM106A, STARD4, PARPBP, ANAPC4, BIRC3, CKB, CITED4, SLC22A15, ANKRD36, MXD1, HARBI1, CCL28

Column: lnae036_suppl_supplementary_tables_s2.xlsx-Up-regulated-Unnamed_1
Genes (228): KIR2DL1, RP1L1, ITGA8, AP2B1, A4GNT, KDM3A, SELP, TMEM126B, CAMK4, HOXA13, MTG1, IBSP, CRYBG2, SBK2, RIC8A, KRTAP10-7, MAPK14, LRRC53, BCAS3, PITX3, RPS3, CH25H, CCDC102B, FBLL1, STAP1, SRRT, GRPR, ECD, MINDY4B, C9orf153, KLHL26, COQ8A, CDC37, ELOVL7, ABCD1, CABLES1, G6PD, IPMK, ZNF510, ACVR1C, UBE2E1, DCAF4L1, KLK9, PTTG1IP, CLEC2A, PGRMC2, FRMD1, LKAAEAR1, MRPL57, IL26, SUSD3, LPAR5, KCTD2, SLC5A4, TTLL6, SPRED3, VPS29, OR52K2, TULP1, MKS1, POLDIP3, XPO6, GPR148, CD300LD, PDCD1LG2, BAIAP2L2, NLRP7, C1orf52, PLOD1, DDX31, HIVEP3, ADGRE2, KCTD17, CYSLTR2, GCK, ZNF121, SS18L1, USP31, CYB5D2, CUL9, TMCO1, MRFAP1, N4BP1, TEX261, TTPAL, ZNF146, F13B, PRR20B, ZNF749, CRYGD, LMOD2, FGFR4, DUSP29, SLCO1A2, SOCS7, QSOX2, FSCN3, IL1RAPL2, UHRF2, ARFRP1, GABRA2, GNMT, VAV2, BRS3, VDAC1, TSPYL6, DRC8, HSFX1, NHLH2, PACSIN2, LSP1, RAB40AL, GLI2, HTR3A, KRT75, SPECC1L, LEP, SIT1, GPATCH2L, IL18BP, TGFBR3, CCDC85B, LCE4A, CCL4L2, ANTXRL, SMARCD2, C20orf144, SYNPO, NUBP1, TNNT3, FGD2, IL36R, STX1B, PLEC, AKAP3, TMEM192, LCN10, VPREB3, CLSPN, EP300, OGDH, GOLGA2, CCNT1, PPP5C, MYL7, PPCDC, SECTM1, ZDHHC11, COL9A1, TMED8, NCOR1, ZNF500, UBR4, TM9SF2, KRT12, NSUN4, PPM1J, EVPL, ZDHHC11B, ZNF205, BICD2, NUTM1, OGFOD3, LACTB, OAS1, MBTPS2, THG1L, SHANK1, VPS26C, PCDHGC4, PDHA2, IQCF2, PRPF6, TNKS, NIPAL4, VN1R4, KRT3, ONECUT3, GARIN4, PSMA1, KIR2DS4, SYTL5, PSMB6, MAGED2, GAB4, ZNF444, ACER3, CPSF4L, ZNHIT3, HSD17B10, CREB3, ERCC2, CEL, MED30, RXRG, HLX, UBL4A, DDX19B, HSPA6, PLA2G6, CA7, ATP5MGL, ASAH2B, BPIFA1, OR5B12, ARL2, CBFA2T3, RPN2, ORAI3, RPP25, PLPP2, PZP, RAC3, CDK8, PRKACG, TMEM40, PAK4, TTC34, TAF5L, TLN2, RAPGEF6, PPP2R3C, SEC13, ZNF134, CEACAM6, MEOX1, LHX1, OR52I2

Column: lnae036_suppl_supplementary_tables_s2.xlsx-Up-regulated-Unnamed_2
Genes (481): FMO5, AZIN1, PIWIL2, ACADL, EMC2, HERPUD1, NDRG2, SERPINI2, BAZ2B, GORASP1, ZNF578, MSL2, MLLT10, KIAA1210, CDC14C, IGF1, ADAMTS8, SDK2, TMEM132B, CTNNA3, SH3YL1, SMIM8, SLC4A7, EDN3, NT5E, SPICE1, SLC71A2, RABGAP1, CCDC121, SLC7A1, STEAP2, ZSCAN32, PRR15L, NPAS3, AFF2, ADAM22, IL34, CCL21, KCMF1, IGFBP5, STEAP4, CTAGE15, CNTN3, FGF13, CNR1, SIDT1, IL33, NUDT16, ANKUB1, COG6, CCDC120, TCFL5, FSD1L, HLA-DOB, FKBP5, SLC26A7, KCNIP1, SNTG2, RPS6KA5, LNX1, ALDH6A1, AASDHPPT, SORD, ICA1L, SPINK13, TTYH2, MFSD6, APOL4, PCSK9, IGSF11, ZNF479, ANAPC16, OXCT1, FBXO28, KLHL31, ANAPC4, FOXG1, KIF27, PLA2G4D, SALL1, ABCA5, CERKL, EPHA7, C17orf107, CLEC1A, IMMP2L, CARMIL1, WDR49, TEX55, SLAIN1, SAV1, RPS20, RFESD, FZD3, PCDH7, ACYP2, DENND2C, ANKEF1, SLF2, HMBOX1, RELN, DCAF15, PTPRG, SLC39A2, ADAM21, CERS6, MUC15, DUOXA2, NAV3, ANKRD37, SOX6, PKD1L2, ZNF610, LRRC17, PLIN5, ABCG1, FOXO3, TRPS1, CTH, ITGA8, GNG11, CMYA5, L3MBTL3, ZNF91, KCNN3, KHDRBS3, SPEF2, CASZ1, RNF111, ZNF138, DNAH6, SLC25A35, FOLR1, LPAR3, RANBP17, GLT8D2, PLCB1, FIG4, SLC15A2, PLD6, SERPINB9, TIAM2, SLC39A14, SEMA3G, SLC16A1, EHF, PREX2, ROBO2, HSPA4L, ZNF780B, CCT5, METAP1, PDIK1L, KBTBD3, FREM2, ATG10, TRPM6, SOX5, TSPAN13, ACP6, C6orf163, STMND1, RGMB, OPRPN, ADH6, ADO, ANKFN1, SMAD9, RHOBTB3, DAAM2, CCDC38, HIVEP1, LONP2, LNX2, WHRN, SH3RF2, KMO, PLCL1, MSX1, COL13A1, SVIP, DNAJC16, MPPED2, ZNF431, ALKAL2, ACBD7, MCOLN2, RXFP1, TMEM101, ZDHHC2, SMAD4, SOX17, NDUFAF1, CYP26A1, KCNG1, ATP6V0E2, PTPN2, PKHD1L1, CCDC102B, IMPA1, TMEM80, BCAR3, HPGD, GMNN, TMEM144, GCNT2, ANGPT1, ZNF589, BEND5, SCN3B, ZNF28, THSD7B, IQCB1, TEX14, TRPM4, MAN2C1, CCDC171, ARMC12, MCF2L, ZNF750, NHSL1, BMPR1B, KLK4, ZFP82, ST3GAL6, RAD54B, DUOXA1, MAP2K6, PLA2G4A, VSTM4, UCK2, FAM162B, DNAJB4, OR7A5, ERICH3, HEY2, FZD1, KIAA0232, ACTG2, TLR3, BCKDHB, ERBB4, OCIAD2, NFIB, TESMIN, ATP6V0A4, TTC29, AHCYL2, SLC29A2, ATOSA, FANCB, TPD52, KPNA5, ZP2, RNF144A, STK35, EAF2, ZKSCAN1, SORBS2, CNDP2, SLC30A6, MSH5, PIP5K1B, SLAIN2, THEM4, GMNC, SPIN2B, DGKB, KBTBD11, ODAD4, FGF14, POU2AF1, LPIN3, OLFM4, HOXB4, AK7, PPARG, SFRP4, PDZD2, ZNF320, C8orf34, AFG2B, PGR, KCNJ5, POU2AF3, RBM38, SEMA6A, ZNRF2, KCNA3, PATJ, PRKX, F2RL2, NELL2, L3MBTL1, CREBZF, COA8, OR52H1, ZNF487, THUMPD2, CSRP2, TGIF2LY, AARS2, ADK, PIGN, POC1B, TSC22D3, C1orf141, BTAF1, IQUB, PEG10, CA8, RNF150, KLHDC1, TMEM8B, CPE, AGBL4, KLF15, SMIM36, APOO, EIF2S3, RMI1, TMTC1, CEP68, GJB6, CD36, NLK, KCNQ3, C2orf68, CCDC181, MERTK, ZNF619, SLC16A9, RBP7, SLC7A13, KREMEN2, FSBP, PPFIBP1, ZNF776, POC1B-GALNT4, ZNF528, SCP2, BARD1, NIPSNAP3B, NEBL, ZNF471, CLCN5, XDH, SEZ6L, ZNF439, PLCH1, PAM, DSP, CDH9, KCNS3, TFCP2L1, ZNF425, CACNB4, TIGD2, IFNGR1, MTURN, MARK1, SAMD13, DYDC2, PI15, FNDC5, FAM13A, CDC14A, FAM177A1, PHF8, KAZALD1, MEGF10, PER2, CHST9, PIK3C2G, CCDC146, PCDH19, REPS1, FRAS1, ACSS3, HEY1, SLC7A4, USP53, KIT, TBX1, FAM169A, MUC7, VEPH1, SEMA6D, PLA2G4F, GPT2, ATP6V1G2, PTAR1, LANCL2, GK5, RNF183, ZNF436, GP2, RERGL, SCN4B, QRSL1, CCNA1, FAM117B, ZNF282, WFDC8, LSAMP, RPP30, TTC8, ZNF525, TMEM47, MCOLN3, KRR1, OR7C1, TENM1, THADA, FRRS1L, MAB21L3, SNX30, TXNDC16, ANK3, NIPAL1, PLAG1, CIBAR2, HOXB5, DTNB, RNF32, SOX7, ABCB9, CYP4X1, ZNF430, PXMP4, PYGL, TNFAIP3, CHAF1B, SEMA3C, PPM1H, PDK4, SAMD12, A2ML1, PJVK, NALF2, MTPN, ZNF543, MYOCOS, SCD5, FRYL, CXADR, FAM124B, PABPC4L, DNAH5, TTC21B, LRMDA, ZNF662, CCN3, ENTREP1, SPATC1, RDX, SQLE, SLC31A2, FMC1, CAPN6, BCHE, CIMAP3, ANO4, TRIM68, COX7A2L, KCNG3, HGD, PTX3, ECI2, EFHB, CBR3, CREB3L1, TEC, ZNF652, ATP12A, NUDT14, ASPRV1, ZNF845, SFTPA2, MNMIP1, CEP70

Column: lnae036_suppl_supplementary_tables_s2.xlsx-Up-regulated-Unnamed_3
Genes (1369): H2BC1, MCOLN2, CEP85, SLC37A2, SELENBP1, ARAP1, SLC20A2, UPK1B, BCAR3, ZBED3, TBL1Y, ATF7IP2, RCOR2, KIAA0753, KCNG3, MXRA5, KYAT1, TMC4, LMNTD2, ZMYND12, F12, KLK2, STX18, C18orf21, PRKAG2, ARTN, C1orf226, GLYATL2, COL20A1, THEM6, ENPP3, RYR3, NAA60, PTPN3, BSCL2, NGEF, GNG11, EYA1, LNX2, C11orf71, CABYR, TLR2, ZNF589, ZNF611, PTH2R, STAC, NT5DC3, SLC24A4, ITGA4, OR4D2, SLC7A1, ELAVL2, ZNF526, LYRM9, SYT7, ETFRF1, FBXL8, CUEDC1, HLA-DMB, DTNB, MYH7B, PIK3C2G, CHRNA6, TM7SF2, EPHB3, TRIM45, MICA, GK5, LPAR5, CLCN2, ANXA9, IFNGR1, AMT, C2CD4D, ENAH, ABCG1, GXYLT2, CSRP2, MMEL1, COG8, BICDL2, OCIAD2, DOP1B, ABCA2, IDH1, GAL, LRRC3B, ACSL4, CHADL, SPTBN2, AGK, C7orf57, MAP2K6, COL16A1, HAO2, SAPCD2, BAMBI, CNST, SLC34A1, PIP5K1B, DAPK2, CDX1, ENPP4, PPP1R9A, TMEM61, CLDN22, TMEM131, ANGPT1, ZSCAN29, CDK19, PELI1, MEGF9, PLA2G4F, NAV2, NADSYN1, TTC21A, SEMA3C, SMYD3, PLEKHG1, EYA3, APOL2, GLIS3, PYY, COL4A3, OPRK1, ERRFI1, ALKAL1, CSMD2, PEX11G, TM4SF4, TP53I3, AEN, PCYT2, CNTN3, PRELID3B, TTYH2, CITED4, FADS2, ATG16L1, PLAAT1, ENO3, CYP26A1, DENND1B, SLC9B1, FETUB, SH3YL1, MYEOV, AFDN, SPRY3, FZD5, ARL4C, LYPLA1, CMYA5, LMTK3, GP2, CHRNB4, ADIPOR2, GREM2, PREX2, POU5F1, DDIT4, MAN2B2, MERTK, RAB15, SYT5, STXBP6, TESC, HERPUD1, ADPRHL1, CRACR2B, SEMA3G, ILDR1, IL13RA2, CYP39A1, NQO1, PAM, PYCR1, SLC35F2, SCNN1G, SSX1, RANBP17, VMAC, ZFP2, SCNN1A, RGS7, ATP6V0E2, UROC1, PCLO, GPX2, KIR2DS2, MAPK8IP1, PRND, GRAP, SLC25A41, MCCD1, LRRC17, MYH14, FRK, SCRG1, SERTAD2, SH3TC1, ELN, ENTPD3, RAB26, HOOK1, NOX4, NR4A2, BEX4, KLHL35, LTBP1, DCXR, SEPTIN4, NEBL, L2HGDH, EPHA1, SPATA33, CDS1, PGRMC1, METAP1, MOGAT1, BCL2L15, EAF2, BRF1, CACNA1B, CDC42SE2, RGS9BP, TMEM184A, SLC17A4, PIR, NELL2, CCDC149, PODXL2, HSF4, CAPS, IRGC, VLDLR, ONECUT3, FITM1, RNFT2, POC1B, GLDC, CREB3L1, ARHGEF19, TMEM169, TSC2, SYCE1L, FAM120B, KRTAP6-1, LEKR1, NSDHL, RARS1, FGF12, GATA2, CDH22, PMM1, POU2F3, TENT5C, CACNA1G, TNFRSF13C, PCDH10, NEFM, TMEM59L, LOC100129098, EPN3, DNAH8, MROH1, GALNT9, OR51I2, GRTP1, KLK4, SAMD13, CEP70, FAM13C, SERPINB5, SDR39U1, SCP2, HOXB4, EYA2, KBTBD7, SLC33A2, STK39, NRCAM, RAB20, SRPK2, QPRT, WWC1, TMEM116, LMBR1, KIAA1210, MTURN, EVPL, LARGE2, ATP8B3, NTPCR, NLK, RASL11A, GRAMD1B, TBATA, SYNE4, ADM, VPS37B, NTM, GJB2, HPCAL4, NT5E, PLPPR1, MGST2, TRPM4, CCDC134, TAP2, LCN12, SLC13A2, FAM241B, ZNF516, RBM44, TFAP2C, TMEM117, GPR15, TPD52, CYB5A, RUNDC3B, TMTC2, ANKRD35, NEUROG2, SYTL1, PRAME, FAM178B, CALCR, PCDHGC3, ELMO3, AK9, PTPRQ, BTG3, TSHZ2, ACSF3, GPR45, ENPP5, MECR, RECQL5, TSTD1, PKN3, SEC14L1, C11orf65, SUCO, SLC25A4, RGMB, IQGAP2, PCDHA12, ALDH3B2, CARMIL1, GPR137C, DEGS2, WDR25, EDN3, CCT6B, NALF2, DCAF11, MYOD1, NFATC4, SDR42E1, SCD5, BMPR1B, FKBP5, CBX2, ALG13, DNAI7, LPAR2, ADAM21, PZP, OPRPN, KCNK18, ENDOG, SH3BGRL2, PDP2, PACC1, PDZD2, WFS1, KCNN1, TNNC1, WDSUB1, ZNF222, BEND4, AIFM1, C1orf53, DEFA1B, SOX7, NEK1, MYL6B, NIPAL1, COL9A2, DPP10, TXNDC16, ENTPD8, SOX5, PFKFB2, RAB11FIP4, SNF8, GGTLC2, CYP4F3, FRAS1, LYPD6, KAZALD1, EFHC2, USP9X, TGM1, CD9, ZNF665, HEXIM2, ARHGAP8, DGKD, KDF1, ZNF596, CES4A, TSC22D3, TMEFF1, EDA, PROSER2, PCTP, ADSS1, C19orf73, GLIS2, TLR5, NEK10, DTX2, AMER3, CXCR1, AADAC, ABTB3, ANK3, SV2C, CBLC, RPS6KA5, CAND2, ROS1, SLC39A4, ALAD, ZNF572, SKAP1, TMEM101, GNGT1, RND2, SLC44A3, ITGB8, PI15, CCDC110, ZCWPW2, AMN1, SH3GLB2, TMEM268, ZNF776, LGI1, TNFAIP3, TRIM16, MICAL2, CNTNAP3, ETFDH, NTHL1, STRBP, NAAA, C10orf120, TMED3, ACADL, HPRT1, CERS4, CPT1A, FGFR4, SCUBE1, PLAGL2, SLC9A2, SIAH3, DUSP9, CST1, SLC37A1, SLITRK5, AHCYL2, ADARB2, GLOD5, SLC31A2, SALL1, PCDHGB5, SPIN4, PGCKA1, TJP3, CSRNP1, NTN4, KSR2, CTNNA2, SIRPG, ECHDC2, SFTA2, C5orf46, ADGRG1, MESP2, RASSF4, STMN1, HLA-DOB, PCSK6, VIPR1, IL11, RGS12, WARS1, SLC35E3, PAK6, TRAPPC6A, ARSG, GORASP1, UGT2B7, APOOL, BCKDHB, UBE2E3, RTTN, SPMIP5, CTH, PRSS12, STBD1, GCOM1, PLCXD3, ATP13A4, CYP4A11, USF3, BSN, CYSRT1, CEP57L1, ENTPD2, NLRP5, ABCD1, MUC1, MYO10, DUOX1, SLAMF9, EFCC1, KRTAP21-2, ST8SIA6, LACC1, AP3M1, SUSD4, TCEA3, MARK1, ITIH4, DSG2, NKPD1, HES5, NFASC, KCNN2, LY6G5B, ATP12A, PTK6, PKD1L2, BARX2, FSBP, CNFN, ZFP62, HEY2, HMGN5, ARSA, SPDEF, DUSP4, RAB4A, ST7, GLRA3, SOX15, VAMP8, ADAP1, CASZ1, LIMCH1, ZBED2, KHDRBS3, TIGD2, ZNF185, CAVIN4, TMEM187, SLC30A6, PHGDH, PLD5, DGKE, HK2, AKAP19, ZC3H15, PPL, CALCA, C2orf15, SWSAP1, CDC14A, C3orf49, SLC43A1, MUC15, SLC26A7, PDE9A, WIF1, CKMT2, SGCD, PLA2G4A, FGFR3, CAMK2B, NXPH1, TTC8, DACT2, MAGED1, SLC16A5, SDK2, ABHD12B, APOO, C1orf122, MICB, GALNT4, DEAF1, NUDT19, ATP1B1, DLX5, MND1, CNGA1, IL1RN, PPARG, RHBDL1, TMEM132C, HSD17B2, ZNF525, BIRC3, FOLR1, BTAF1, NOG, MTR, SEMA4A, MUCL1, GSN, ZNF738, ACSL5, PATZ1, TMEM191C, FBXL14, RASGRP3, EGF, PCCA, OR7A5, SOX17, CBR3, HPS5, LONRF3, SMAD7, ZSWIM4, KCNS1, ATP1A1, RASSF10, ALG10, OXCT1, FBXW9, PRR15, UGT8, TRIM68, GJB6, PLEKHB1, HOXB7, TMEM213, SHROOM3, LDHD, DMRT2, ANKH, SGPP2, SERINC5, TBC1D8B, ZNF837, OAZ3, COXFA4L3, LPL, VCY, TMEM132B, FRAT1, PRR15L, HOXB5, ATP6V0A4, LOXL4, LNX1, RTN4IP1, CLCN5, FSD1L, XPR1, PINX1, MAPT, FAM124B, PADI2, IGSF11, DISP1, OR13A1, WNK4, TACC2, NDE1, A2ML1, LLGL2, PIGO, USP53, SCGB1D2, CST4, ECHS1, REG3A, NPR3, EFCAB12, UNC5B, PTGER1, VTCN1, ANAPC4, POU5F1B, VGLL1, HARBI1, GPR15LG, THRA, ZNF275, SORT1, CES3, BSND, GGTA1, SLAIN1, DHRS11, SCRN2, ALDH18A1, LGR5, CCDC183, ALDH4A1, PLA2G4D, PPCDC, GHSR, AMOT, BCAN, PEA15, RPS6KC1, LIN7B, DHRS7, ZNF662, GSTO2, INSL5, PASD1, HMGCR, STEAP4, TRAK1, NBEAL2, CYP2J2, GLA, TJP2, HSD11B2, CYB5R2, PSPH, IRF6, SH3RF2, PRKX, QPCTL, GCNT2, CAGE1, JADE1, ADAMTS8, MYOM1, PRKCQ, SMAD9, CHAT, IGF1R, KREMEN2, NUDT18, ISG20, SCN9A, DUOXA1, MPHOSPH10, TMEM139, CBLN4, NPDC1, CCDC9B, PIWIL2, MTARC1, TAMALIN, SLC37A4, ZNF43, CDC14B, MSX2, STAP2, EFR3B, PLPPR5, ZNF704, SIX2, PDK4, RTL10, IRX4, CTF1, BCAP29, SPINT3, ANKS1A, OR13C9, PER1, PLEK2, PIKFYVE, TSPYL2, STXBP2, KRTAP11-1, MFAP3L, HAPLN3, TFAP2A, MTCL1, SQLE, MEGF10, MPPED2, SPHK1, WNK2, PAQR4, IGSF8, ARMCX4, KHDC3L, KCNE3, NDRG2, RNF43, SYBU, PLPP2, SERHL2, ZDHHC11, IL20RA, HOXB8, DHRS7B, ATOSA, MARK2, CAPN6, PPA1, LGR4, FNTB, ASRGL1, GARIN5A, CNOT11, TNKS2, RNF183, HSPA4L, NUDT16, ARPC3, NDUFC2, RIPK3, CCDC62, MKX, PLCD4, ST6GALNAC1, CHKA, SLC39A8, COL23A1, RSRP1, CCHCR1, MYL10, MORC4, DDIAS, MMP15, HID1, HMGB3, PDE8B, LRP1B, TFCP2L1, FOXA1, MPZL2, SULT1C2, PPP1R3A, HYAL4, SULT1E1, UGT2B11, AADAT, KCNE5, PROM2, PPP1R1B, PITX1, FBP1, NECAB3, SIDT1, ACSL3, CAMSAP3, EHF, MSMO1, FREM2, PATJ, FAM90A19, DBP, ORAI2, FBXO16, SFRP2, CCDC125, EMC4, MFSD6L, SLC15A2, LCE3C, CNKSR3, CDC25A, INSYN1, SLC39A2, VPS8, SUDS3, ACSM3, FDFT1, CITED1, REPS2, LCNL1, ARMC12, PKP2, ACSF2, KBTBD3, ULBP1, HNF1A, NEK6, TMEM144, FANCC, PDC, HIBCH, KCNK13, PTER, STX19, FARP2, ELP3, FBXO4, NPAS3, DGKB, THNSL1, FAM169A, WFDC2, NICN1, ATP6V1C2, PALM2AKAP2, QRFPR, LDLRAD4, GFM2, LRRC1, SPIN2B, KLHDC1, DEFB104A, MARVELD3, NRXN3, GCAT, PANK1, MESP1, PLLP, PCK2, ABCA12, SERPINA5, TDRKH, RAC3, RXFP1, HEPN1, NR3C2, ACOT2, CAMP, MALT1, PKHD1L1, RAB25, IRGQ, MIA2, PFKFB4, DOCK5, NHERF1, CRYBG2, WSCD2, CYP27B1, EVA1A, KRT27, DUSP2, KCNJ2, HCN2, DHCR7, OGFOD2, GREB1L, ABCA5, LMTK2, ZNF226, SLC25A29, NFIB, KCNF1, CXADR, CMTM8, SCN5A, STPG2, MGLL, ADA2, OR2T29, DUSP28, SLC12A6, KCNS3, RAD54B, ADAM22, MAST4, TRIM2, ALDH1L1, RGS7BP, IDI1, C1orf115, ACTG2, ANKLE2, SLCO3A1, GPT2, ZNF790, DLX3, CPLANE2, KCNJ12, KLF12, ZNF442, PLCH1, FRAT2, MEF2A, SUOX, KCTD14, SLC25A38, LRRC75B, XK, SLC16A9, CLMN, SERPINA4, LRRC26, RBBP8NL, HADHB, CELA3B, FAM110C, HSD11B1, SLC46A2, GPR146, TEX11, NMRAL1, MCF2L, HSD17B1, DYNC1I1, SLC48A1, C1orf74, FZD6, ATP7B, GPR20, KRTAP22-1, TUBA3D, PLCXD1, FRYL, KRT18, TBCD, STOX1, C5orf34, PAK5, PABPC4L, TMEM141, PEX5L, TLCD1, C9orf72, HES6, PKDREJ, SORD, TGM7, SLC25A10, SLC7A4, FOXO3, RGPD5, SYN2, DLAT, ESR1, KBTBD12, GMPR, ACOX3, GAGE2B, LRP4, ANXA3, GPR37, PLEKHG4, GALNT12, LGALS9B, GYS1, ACP3, UGT2B28, DDB2, FAAH2, MAP2, TFEB, ATXN1L, FAM221A, HCAR1, NUP153, FAM13A, LRMDA, INA, VEPH1, PTGS1, PGBD2, TLR6, OR5A1, LPAR3, SNX30, THAP8, ANO2, PPP1R2B, NBEA, OR1N2, RBP7, ITGA6, LGALSL, GREB1, PRSS50, BEX2, SPAG4, KMO, GLYCTK, CRISPLD1, APOL4, CA2, COBL, MAP2K3, NFS1, POU4F1, GAS2, RINL, GALNT10, AGAP1, OCA2, OPN5, PPM1H, ADK, AMER1, KRT8, FYB2, C12orf60, DPT, FSCN3, TLE1, TLCD4, LINGO4, BDH1, CAPN10, LIFR, GGCT, KCNG1, MAB21L3, TMEM79, ANP32D, KRT19, AARS2, CDK18, TM4SF1, DEFB104B, CRIP2, GBA3, MTERF4, YARS2, EPHA3, TATDN3, REP15, CCDC171, RASAL1, L3MBTL4, DLG5, MFSD6, HMGCS1, BAG5, FCSK, FBXO21, ARL4D, HMGCS2, ADAM29, OR2C1, KLHL14, TOM1L2, SLC35G4, PRB3, BNIP3L, THSD7B, NAALADL2, MTARC2, RETSAT, DLX6, GGT6, SLC29A2, CTSE, GSAP, TMEM205, FBXL13, ARSF, PRRG2, CHAF1B, ST3GAL6, DOCK9, EPO, TESMIN, SLC4A7, ANKMY2, SHMT1, USH2A, PDE4DIP, SULT2B1, HS6ST1, TSPAN13, CCNE1, SLC6A9, SRARP, PTGS2, PHB1, XDH, SLC39A14, ATP2B2, SYNJ2, ZNF528, ACTBL2, SCGB1D4, PIGX, SLC67A1, ZNF697, PDZRN4, GAD1, MT1E, PABPC1L, PTP4A1, TAP1, M1AP, GAGE12C, FXYD4, HOXB3, ABCB9, BANK1, CRACD, NDRG4, RNF125, NDP, PWWP2B, RMI1, PAQR8, MSGN1, ASCL2, TRMT10A, GMIP, ANO1, P4HA1, SLF2, ALKAL2, TMED6, TMEM132A, DDX4, PXMP4, PEBP4, PDE6A, ARL13A, ACSS1, MVK, SECISBP2L, ALDH6A1, ANO10, MCEE, TMEM80, CRYBB2, HEY1, UCK2, COL28A1, TPD52L1, NEDD9, CLNK, MRPL3, MYO1D, PHLDA3, CERKL, KRTAP9-9, CPNE2, RABGAP1, CSF2, SLC16A6, HRCT1, ABHD5, FAIM, DMBT1, PUS7L, KIAA0232, SLC26A3, ACP6, SORBS2, PCDHA11, SDSL, SPINK8, ACAT2, SLC35B3, SERPINB9, BARD1, SCGB1A1, SRGAP3, PAX2, TACR2, FMO5, ALPL, KRTCAP3, OGFOD1, CDK5R2, PTPRJ, NANOS3, RRAGD, TMEM170B, FOXS1, SLC25A42, PCDH7, AGMAT, TFPI2, ALCAM, BNIPL, FBXL16, FRMD4A, CROT, STXBP5L, SYNJ2BP, REEP6, MMP26, KIF27, HGD, GNG5, CCDC146, MSX1, AFG1L, TMEM154, KAT2B, MCOLN3, ECI2, DGLUCY, ARL4A, KRT31, OFD1, SH3GL2, H2BC9, PHF8, IGSF9, EBP, EPB41L4B, SCD, WHRN, TMEM253, DENND2C, RIMBP2, ATP6V1G1, PLD6, ENTREP1, PIM3, CHST4, ATAD2, COX16, ZNF174, NME4, HNRNPA3, C4orf33, RHOBTB3, GRPR, NTN3, AKAP7, TRPM6, CREB3L4, NUDT9, AMELY, FGD4, RAMP2, CLUL1, SIGLEC16, PLCB1, NFIA, ARHGAP15, AURKC, AK7, CREG1, UGT2B17, CKB, NLRP2, SPINK13, SLC26A2, RTN4RL2, CA13, TUBB4B, HOMER2, CMTM4, ZNF750, NTRK3, OSM, CLIC3, SCG2, UPK3B, ELAPOR1, ATP6V1H, MTHFD2L, FNDC1, DIPK1C, VWA8, CMAS, AFG2B
